Paper: PMC7430834
Source: Rummagene, which extracts columns of genes from supplementary tables. Genes are given as human symbols even where the study used another organism, and not in the table's order.

Column: 12864_2020_Article_6926.nxml--Gene
Caption: analysed in a 849-sample cohort, ranked according to the mRMRe score and the top **3**  The list of predictors included in the final binary (BNN) and 3-stage hair greying classification (MNN) modelsGene/Locus–FGF5KIF1ATEX41RUNX1MROH2ASEMA4DIRF4TBC1D22ABRINP1GRID1DPEP1NSMCE1
Genes (5): ADAM28, FAM13A, IRF4, MROH2A, SEMA6D

Column: 12864_2020_Article_6926.nxml--Unnamed_3
Genes (10): BRINP1, DPEP1, FGF5, IRF4, KIF1A, MROH2A, RUNX1, SEMA4D, TBC1D22A, TMEM132C

Column: 12864_2020_Article_6926.nxml--Unnamed_9
Genes (11): BRINP1, DPEP1, FGF5, GRID1, IRF4, KIF1A, MROH2A, NSMCE1, RUNX1, SEMA4D, TBC1D22A
